Paper: PMC11868403
Source: Rummagene, which extracts columns of genes from supplementary tables. Genes are given as human symbols even where the study used another organism, and not in the table's order.

Column: 41419_2025_7461_MOESM7_ESM.xlsx-Sheet1-Hypoxia_Hallmark_genes
Genes (200): TGFB3, LARGE1, SIAH2, KDM3A, VLDLR, AMPD3, S100A4, ANXA2, SLC25A1, SLC6A6, JMJD6, WSB1, GAPDH, CCNG2, GPC3, PCK1, PAM, GCNT2, RRAGD, PPFIA4, MIF, BCL2, CITED2, F3, VEGFA, TGFBI, GCK, INHA, TNFAIP3, EXT1, GAA, KIF5A, TPD52, BNIP3L, MAFF, FOXO3, PDK3, ERRFI1, PNRC1, HSPA5, ALDOC, FAM162A, GYS1, B3GALT6, CDKN1B, GRHPR, SULT2B1, PFKP, MXI1, CAV1, EFNA1, P4HA2, TIPARP, ENO1, DUSP1, ADM, PIM1, SLC2A5, FOSL2, PKP1, COL5A1, LOX, GPI, IL6, BCAN, GPC1, GBE1, STC2, SELENBP1, CCN2, IGFBP3, CDKN1C, P4HA1, PPP1R3C, TGM2, FBP1, NAGK, LALBA, ISG20, CP, KLF6, ACKR3, DDIT4, ENO2, HAS1, SERPINE1, TKTL1, HACL2, CHST3, GLRX, LXN, NDST2, PGM2, EDN2, HDLBP, SDC2, NEDD4L, ANGPTL4, HK2, MT2A, NDRG1, NDST1, CXCR4, PRDX5, PGK1, CHST2, BRS3, B4GALNT2, PGM1, HS3ST1, HEXA, ATF3, NOCT, UGP2, ETS1, PPP1R15A, PHKG1, PDK1, CCN1, SRPX, AKAP12, TPST2, PGAM2, TES, JUN, HK1, FOS, CAVIN3, DDIT3, BTG1, GALK1, KLHL24, LDHC, GAPDHS, RORA, ALDOA, ALDOB, CASP6, XPNPEP1, IDS, NR3C1, IGFBP1, ZNF292, PLAUR, HOXB9, SAP30, BGN, PPARGC1A, RBPJ, ANKZF1, SDC4, DPYSL4, TPI1, EGFR, SDC3, CSRP2, PLIN2, EFNA3, IER3, PRKCA, LDHA, ADORA2B, HMOX1, SCARB1, PLAC8, CAVIN1, AK4, CDKN1A, STBD1, MAP3K1, IRS2, STC1, KDELR3, DTNA, PFKL, TPBG, SLC2A3, CCN5, DCN, NCAN, ENO3, MYH9, CA12, ZFP36, GPC4, MT1E, TMEM45A, PDGFB, VHL, PGF, ATP7A, BHLHE40, PKLR, SLC2A1, SLC37A4, NFIL3, PYGM, PFKFB3, ERO1A, KLF7

Column: 41419_2025_7461_MOESM7_ESM.xlsx-Sheet1-Collagen_fibril_organization_genes
Genes (64): COL12A1, EMILIN1, VIPAS39, COL5A1, SERPINF2, PXDN, ADAMTS12, LOXL4, COL1A1, COL14A1, COL28A1, FOXC1, COL11A2, LOX, P4HA1, TLL2, COL27A1, SFRP2, P3H4, LUM, CRTAP, VPS33B, ADAMTS3, LOXL3, CHADL, COL18A1, COL1A2, COL11A1, ATP7A, COL5A3, EXT1, LOXL1, COLGALT2, TNXB, COLGALT1, ADAMTS7, EFEMP2, FMOD, TGFBR1, ANXA2, COL5A2, BMP1, SCX, TLL1, AEBP1, NF1, CYP1B1, FKBP10, PLOD3, LOXL2, FOXC2, COL2A1, TGFB2, SERPINH1, COL3A1, ADAMTS2, RB1, OPTC, ADAMTS14, COMP, DDR2, GREM1, MMP11, DPT

Column: 41419_2025_7461_MOESM7_ESM.xlsx-Sheet1-Collagen_formation_genes
Genes (326): TGFBI, DENND11, NCOA7, EPSTI1, KIAA1217, UBE2L6, JAG1, ISG15, NR3C1, CX3CL1, TPST1, RNASEL, TNFRSF9, IL4R, UBA7, RASGRP3, CGAS, CLDN23, EMP3, SELENOM, IFI44L, TBC1D22B, IRF9, SP140L, PHF11, SHFL, CXCL5, IL27RA, ANO9, TNFRSF4, ZNFX1, SMPD2, ZC3H7B, CTSH, CCDC102A, NOTCH2, PSD, TAPBP, DHX58, PSMB10, IFIH1, PLSCR1, DDX60L, TLR3, CDK6, MEI1, BAIAP2L2, XAF1, SAMD14, OGFR, OAS3, IRAK2, MSX1, TYMP, GTPBP2, SAMD9, ZFHX2, IKBKE, APBA3, PPM1H, AKAP12, ARID5A, IL7R, ADD3, PARP10, NFKBIA, PSMB9, B2M, CD83, BST1, SOD2, NUAK2, CD69, TMOD1, MT1G, TMEM217, MTMR11, BIRC3, C1QTNF1, IL15, MMD, ZC3H12A, IRF7, C2CD4B, TPK1, BTN3A1, ITPRIPL2, MPZL1, APOL2, COTL1, PAOX, OAS1, TAP1, PARP14, OPTN, CXCL6, SLFN5, TRAF3, ABCG1, GSDMD, CTSK, SULT1A3, MAMDC2, ZNF71, PRKCD, CXCL11, HLA-C, CYTH1, ZC3HAV1, SLC31A2, IRF1, KCNN2, STAP2, PPP2R1B, ADAMTS4, PLEKHA4, ALOX5AP, SPPL2A, STAT6, IFIT3, VCAM1, GRPEL2, P2RX4, TRIM21, PRDM8, NRIP1, HLA-B, SP110, IFIT5, NFKB1, TAPBPL, ZSCAN29, ADAP1, QTRT2, JUNB, PDZD2, ADAR, CYP2J2, TICAM1, PTPRK, CITED4, PDGFB, RCN3, RELB, LGALS9, IFITM1, CBLN3, CFB, S100A3, SLC41A2, STARD10, ARL9, CXCL10, TMEM154, CCDC28B, TMEM87B, TAP2, LYPD6, HLA-A, CBLN2, LTB, IFIT2, RANGAP1, NFKBIZ, PLAAT4, IL32, HERC5, TRIM47, CCL5, GBP1, FAM124A, ARMC9, RHBDF2, TRAF2, CD47, PLA2G4C, IL6ST, PSMB8, TRAF1, MAFF, TUT7, ICAM1, IL15RA, LAMC2, TNFAIP3, CYB5A, SLC12A2, NIBAN1, PMAIP1, PTGS2, TUBB2B, DRAM1, DOCK10, ARHGEF16, PRCP, TRIM22, EIF2AK2, IFI35, CABYR, APOBEC3G, PIGO, IL4I1, BST2, GFPT2, UBD, RNF213, MX1, FRMD6, TNS3, MOBP, PSTPIP2, TNFAIP2, SLC39A6, RIGI, PANX1, DSP, RNF121, NRCAM, SLC2A6, TDRD7, PSME2, IL18R1, ACSL5, CTNS, JAM2, MYD88, TNFAIP1, SLC37A1, IFIT1, CXCL8, PARP9, STING1, NFKBIE, SDC4, OSBPL3, SH3RF3, SOX7, ITGAV, CXCL1, CCL20, TANK, RNF122, B4GALT4, NOCT, PAPLN, MMP10, GRAMD2B, STAMBPL1, HERC6, TRAFD1, THAP6, ICOSLG, SAMD9L, HYAL3, FBXO6, TCIM, DDX60, MOB3C, TMEM120A, CXCL2, NFKB2, DPYSL3, MEF2A, SELE, SLC25A24, ZC2HC1C, HMOX2, TNIP1, IFI44, CYB5R2, SLC7A2, PSME1, NOTO, RAC2, TIFA, SMAD3, IFI6, GRINA, PLA2G4A, ISG20, BTN2A2, OCIAD2, CTHRC1, HLA-F, NFKBIB, CSRP2, LAMP3, CYP4B1, SLC15A3, GCH1, HELZ2, CCL2, SP100, PPM1K, DTX3L, PARP8, EBI3, EFNB1, IL1A, LARP6, COLGALT1, PDE5A, BPGM, PIK3CD, LGALS9C, F2RL1, FERMT3, SQSTM1, MYLK, ACSL1, QPCT, CLEC1A, SIK1, MT1X, HFE, RIPK2, TNFRSF14, GPR137, ATF3, CNTNAP1, APOL3, ROBO1, SGPL1, BCL3, HLA-G, OAS2

Column: 41419_2025_7461_MOESM8_ESM.xlsx-Sheet1-List_of_ATF_CREB_family_genes_represented_from_GSE166203
Genes (16): ATF6B, CREBZF, CPEB4, ATF7, JDP2, ATF4, CREB3L3, CREB5, ATF1, CREM, ATF3, CREB1, CREB3L1, ATF6, CREB3L2, ATF2
